Paper: PMC8477540
Gene lists read by software from the paper's tables and supplementary files (Rummagene). Names were converted to human gene symbols, whatever the organism studied; row order is not kept.

Column: 13020_2021_Article_479.nxml--Gene_symbol
Caption: For disease target identification, 153 and 9**2**  Potential targets of GQWTF against T2DMNR1H4CASP1CYP2C8CYP2C9GCKPDE4BNR3C1MMEALBPPARARENPDK2NR1I3PPARDMAPK8PTPN1ITGALHMGCRPDE4DDPP4PARP1NR3C2IGF1RPDPK1HSD11B1FGFR1RXRAMAOBINSRMAPK10PPARGCA2RXRBF2PIK3CGCA1AMY1CAMY1AAMY1B
Genes (39): ALB, AMY1A, AMY1B, AMY1C, CA1, CA2, CASP1, CYP2C8, CYP2C9, DPP4, F2, FGFR1, GCK, HMGCR, HSD11B1, IGF1R, INSR, ITGAL, MAOB, MAPK10, MAPK8, MME, NR1H4, NR1I3, NR3C1, NR3C2, PARP1, PDE4B, PDE4D, PDK2, PDPK1, PIK3CG, PPARA, PPARD, PPARG, PTPN1, REN, RXRA, RXRB

Column: 13020_2021_479_MOESM2_ESM.xlsx-Sheet1-Unnamed_2
Caption: total of 346 candidate targets of active ingredients in GQWTF were identified (Additional file **2**)  Additional file 2: Table S2. Candidate targets of active ingredients in GQWTF
Genes (346): ABL1, ABO, ACADM, ACAT1, ACE, ACP3, ADAM17, ADAM33, ADAMTS4, ADH1C, ADH5, ADK, AGXT, AHCY, AKR1B1, AKR1C1, AKR1C2, AKR1C3, AKT2, ALB, ALDH2, ALDOA, AMD1, AMY1A, AMY1B, AMY1C, ANG, ANXA5, APAF1, APOA2, APRT, AR, ARF4, ARG1, ARG2, ARHGAP1, ARL5A, ATIC, AURKA, B3GAT1, BACE1, BCAT2, BCL2L1, BHMT, BIRC7, BLVRB, BMP2, BRAF, BST1, BTK, C8G, CA1, CA2, CALM1, CALM2, CALM3, CASP1, CASP3, CASP7, CBR1, CBS, CCL5, CCNA2, CD1A, CD209, CDA, CDC42, CDK2, CDK6, CDK7, CFD, CHEK1, CHIT1, CLEC4M, CLK1, CMA1, CRABP2, CSK, CTNNA1, CTSB, CTSF, CTSG, CTSK, CTSS, CYP2C8, CYP2C9, DAPK1, DCK, DCPS, DDX39B, DHFR, DHODH, DPEP1, DPP4, DTYMK, DUSP6, DUT, EEA1, EGFR, EIF4E, ELANE, EPHA2, EPHB4, EPHX2, ERBB4, ERI1, ESR1, ESR2, ESRRA, ESRRG, F10, F11, F2, F7, FABP3, FABP4, FABP5, FABP6, FABP7, FAM110A, FDPS, FECH, FGFR1, FGFR2, FHIT, FKBP1A, FKBP1B, FKBP3, GALE, GALK1, GART, GC, GCDH, GCK, GLO1, GM2A, GMPR, GMPR2, GNPDA1, GP1BA, GPI, GRB2, GSK3B, GSR, GSTA1, GSTA3, GSTM1, GSTM2, GSTO1, GSTP1, GSTT2B, GSTZ1, HADH, HAGH, HCK, HDAC8, HEXB, HINT1, HK1, HMGCR, HMOX1, HNF4G, HNMT, HPGDS, HPRT1, HRAS, HSD11B1, HSD17B1, HSP90AA1, HSP90AB1, HSPA1A, HSPA1B, IGF1, IGF1R, IL2, IMPA1, IMPDH1, IMPDH2, INSR, ISG20, ITGAL, ITK, ITPKA, JAK2, JAK3, KAT2B, KDR, KIF11, KIT, LCK, LCN2, LDHB, LGALS2, LGALS3, LGALS7, LPA, LSS, LTA4H, LYZ, MAN1B1, MAOB, MAP2K1, MAPK1, MAPK10, MAPK12, MAPK14, MAPK8, MAPKAPK2, MDM2, MET, METAP2, MIF, MME, MMP12, MMP13, MMP16, MMP2, MMP3, MMP8, MMP9, MTAP, MTHFD1, NDST1, NME2, NMNAT1, NMNAT3, NOS2, NQO1, NQO2, NR1H2, NR1H3, NR1H4, NR1I2, NR1I3, NR3C1, NR3C2, NT5M, OAT, OTC, PADI4, PAH, PAK5, PAK6, PAPSS1, PARP1, PCK1, PCTP, PDE3B, PDE4B, PDE4D, PDE5A, PDK2, PDPK1, PFKFB1, PGF, PGR, PIK3CG, PIK3R1, PIM1, PKLR, PLA2G10, PLA2G2A, PLAT, PLAU, PLEKHA4, PNMT, PPARA, PPARD, PPARG, PPP1CC, PPP5C, PRKACA, PRKCQ, PSAP, PTK2, PTPN1, PTPN11, PYGL, RAB11A, RAB5A, RAB9A, RAC2, RAF1, RAN, RAP2A, RARA, RARB, RARG, RBP4, REG1A, REN, RFK, RHOA, RNASE2, RNASE3, RND3, RORA, RXRA, RXRB, S100A9, SDS, SEC14L2, SELE, SERPINA1, SETD7, SHBG, SHMT1, SIRT5, SOD2, SORD, SRC, SRM, STAT1, STS, SULT1E1, SULT2A1, SULT2B1, SYK, TAP1, TEK, TGFB2, TGFBR1, TGM3, THRA, THRB, TNK2, TNNC1, TNNI3, TPH1, TPI1, TPSB2, TRAPPC3, TRDMT1, TREM1, TTPA, TTR, TYMS, UAP1, UCK2, UMPS, VDR, WARS1, WAS, XIAP, YARS1, ZAP70

Column: 13020_2021_479_MOESM3_ESM.xlsx-Sheet1-Unnamed_2
Caption: For disease target identification, 15**3**  Additional file 3: Table S3. Candidate targets of T2DM
Genes (224): ABCA1, ABCB1, ABCB11, ABCC1, ABCC2, ABCC3, ABCC4, ABCC5, ABCC8, ABCC9, ABCG2, ACACB, ACE2, ACSL4, ADRA1A, ADRA1B, ADRA1D, ADRA2A, ADRA2B, ADRA2C, ADRB3, AHR, ALB, AMY1A, AMY1B, AMY1C, AMY2A, CA1, CA2, CA3, CA4, CACNA1C, CACNA1D, CACNA1E, CACNA1F, CACNA1S, CACNB1, CACNB2, CACNB3, CACNB4, CALCR, CASP1, CEL, CFTR, CNR1, CPT1A, CYP1A1, CYP1A2, CYP2A6, CYP2B6, CYP2C18, CYP2C19, CYP2C8, CYP2C9, CYP2D6, CYP3A4, CYP3A5, CYP3A7, DGAT1, DPP4, DRD1, DRD2, DRD3, DRD4, DRD5, ETFDH, F2, F2RL1, FBP1, FBP2, FFAR1, FGF21, FGFR1, GAA, GABRA1, GANAB, GANC, GCG, GCGR, GCK, GHSR, GIPR, GLP1R, GLP2R, GPBAR1, GPD1, GPR119, GRIK1, GRIK2, GRIK3, GRIK4, GRIK5, HCAR2, HDAC1, HDAC2, HMGCR, HSD11B1, HSD11B2, HTR1A, HTR1B, HTR1D, HTR2A, HTR2B, HTR2C, HTR7, IFNB1, IGF1R, IL18, IL1A, IL1B, IL7R, INS, INSR, ITGAL, KCNJ1, KCNJ11, KCNJ8, KCTD11, KLB, LIAS, LIPT1, LPL, MAOB, MAP4K2, MAPK10, MAPK8, MAPK9, MBOAT4, MGAM, MME, MTTP, NFKB1, NFKB2, NR1H4, NR1I3, NR3C1, NR3C2, ORM1, PARP1, PARP2, PCNX4, PDE4A, PDE4B, PDE4C, PDE4D, PDK1, PDK2, PDK3, PDK4, PDPK1, PIK3CG, POR, PPARA, PPARD, PPARG, PRKAA1, PRKAA2, PRKAB1, PRKAB2, PRKAG1, PRKAG2, PRKAG3, PTGS1, PTGS2, PTPN1, PYGM, RAMP1, RAMP2, RAMP3, REG3A, REL, RELA, RELB, REN, RXRA, RXRB, RXRG, S100B, SCD, SCN10A, SCN11A, SCN1A, SCN2A, SCN3A, SCN4A, SCN5A, SCN7A, SCN8A, SCN9A, SI, SIRT1, SLC10A2, SLC15A1, SLC15A2, SLC16A1, SLC22A1, SLC22A2, SLC22A3, SLC22A6, SLC22A7, SLC22A8, SLC29A4, SLC2A4, SLC47A1, SLC47A2, SLC5A1, SLC5A2, SLC5A4, SLC5A6, SLCO1A2, SLCO1B1, SLCO1B3, SLCO2B1, SLCO4C1, TBXAS1, TRPM4, UGT1A1, UGT1A3, UGT1A4, UGT1A8, UGT1A9, UGT2B4, UGT2B7, VEGFA
